Gene lists read by software from the paper's tables and supplementary files (Rummagene). Names were converted to human gene symbols, whatever the organism studied; row order is not kept.

Genes (23): RPE65 CNGB3 CNGA3 CYP4V2 CEP290 PDE6B CD59 NXNL1 RS1 PDE6A RPGR MERTK MT-ND4 RLBP1 KDR MT-ND1 LCA5 GUCY2D ABCA4 RHO RORA CNGA1 CFI
Column: mmc2.xlsx-Table_S1-Target_gene; mmc4.xlsx-Table_S5-Target_gene; mmc4.xlsx-Table_S5-Target_gene_1

Paper: PMC12005934
